Paper: PMC9277082
Source: Rummagene, which extracts columns of genes from supplementary tables. Genes are given as human symbols even where the study used another organism, and not in the table's order.

Column: fped-10-872859.nxml--Unnamed_0
Caption: stain 700; BD Horizon, human Fc block (BD Pharmingen) and human antigen specific antibodies (**Table 3**)  Flow cytometry antibodies used for LCH cell and T cell subset identificationCD1aCD3CD4CD8CD11cCD19CD25CD56CD127CD161TCR Vα7.2
Genes (6): KLRB1, NCAM1, IL7R, CD19, CD8A, CD4
